Paper: PMC13548553
Gene lists read by software from the paper's tables and supplementary files (Rummagene). Names were converted to human gene symbols, whatever the organism studied; row order is not kept.

Column: 12951_2026_4709_MOESM2_ESM.xlsx-Table_S3-Unnamed_1
Genes (52): ABCA8, ABI3BP, ADAMTS1, ADAMTS9, APPL2, ARRDC4, BACH2, CA4, CCN2, CXCR4, CYP26B1, DCBLD1, DDIT4, DDR2, DES, DGKG, EVA1C, FILIP1, FRG1, FRMPD4, GAS1, GLDN, HS3ST1, ID2, ID3, INSIG1, KCNQ3, LEF1, LRP4, LSMEM1, MGP, MINDY3, NCAM1, OTUD1, PLEKHO1, PRDM1, RANBP17, RASGEF1B, RGCC, RGS6, S100A10, S100A2, SERTAD4, SRSF12, STAC2, STUM, SYBU, TCAP, TMEM150C, TTC13, TXNIP, USP2

Column: 12951_2026_4709_MOESM2_ESM.xlsx-Table_S3-Unnamed_10
Genes (51): ADRB2, ALG6, ANGPTL4, AP4E1, ARL3, BMAL2, C2orf69, CA8, CALML4, CCL11, CCND1, CDKN1C, CIDEA, CKS1B, CPSF2, CYP26B1, EXOSC7, EXTL2, FABP4, FAM114A2, GCA, GTF2IRD1, IGFBP5, JMJD6, LPL, LSMEM1, MEIS2, MPP7, MTFR2, NBEA, NICOL1, NOP2, PDE5A, PLAU, POLG2, PPARA, PPARG, PPP1R3D, PRR19, RIMOC1, RND1, RNF114, S100A2, SEC22C, SLC43A2, ST3GAL6, STPG4, TRIM72, UBE2D4, UTP15, ZDHHC23

Column: 12951_2026_4709_MOESM2_ESM.xlsx-Table_S3-Unnamed_19
Genes (64): ADAMTS4, AKR1C8, APOE, ARHGAP24, C8orf76, CBLL1, CCDC61, CDADC1, CEBPA, CFAP20, CTNNA3, CUEDC1, DCN, DYNC2H1, ESRRG, GALNT16, GJB2, GNL3L, GRAMD4, HDDC2, HERC5, HLA-DRA, HMCN1, IL11RA, ITIH5, KRT2, LDB2, LSR, LY6D, MISP, MT4, MYO5B, NR2F6, NRP1, PCCA, PDE3A, PGM5, PHACTR1, PIP4K2C, PLCE1, PRDX6, PSMB3, PWWP3B, RABEPK, RBPMS, RCAN2, RFX2, RFX3, RGS7, RHOD, S100A2, SLC9B2, SPARCL1, TAPBP, TBC1D22B, TEX14, TGFB3, TIMP1, TSSC4, UBXN6, UFC1, ULK4, USP43, YDJC

Column: 12951_2026_4709_MOESM2_ESM.xlsx-Table_S3-Unnamed_28
Genes (451): ABCC1, ABHD13, ACTA2, ACTR8, ADAMTS12, ADAMTS6, ADAMTSL1, ADIRF, ADM, ADRA1A, AFG2A, AHRR, ANAPC4, ANGPT1, ANGPTL1, ANGPTL4, AREL1, ARFIP2, ARHGAP28, ARHGAP42, ARL15, ARSK, ATG16L1, ATM, ATP6V0A2, ATP9A, ATXN1, ATXN3, AXIN2, B4GALNT1, BACH2, BBS1, BCAR1, BCL11A, BCL9, BICD1, C12orf75, C1QTNF6, C2orf76, CACNA1D, CALML4, CC2D2A, CCDC12, CCDC15, CCDC3, CCDC43, CCDC66, CCDC85A, CCL11, CCL25, CCN1, CCN2, CCND1, CCND3, CD14, CDC42EP3, CDH13, CDKN1C, CDON, CDYL, CELF1, CENPC, CEP126, CHPF, CHRDL1, CHST11, CHST3, CHSY1, CLEC11A, CLU, CLYBL, COL11A1, COL18A1, COL1A1, COL1A2, COL23A1, COL27A1, COPRS, COPZ2, COXFA4L2, CPE, CPZ, CRY2, CSAD, CTDSP1, CTDSPL, CTHRC1, CWC27, CYP26B1, CYP7A1, DBNDD2, DBP, DCXR, DDI2, DDR2, DDX19A, DDX23, DDX60, DENND1B, DEPP1, DGKE, DKK2, DKK3, DMRT2, DOCK10, DPM2, DTX3L, DUSP1, DUSP6, DYNLT1, DYSF, EDNRA, EDNRB, EFNB2, EGFLAM, EGR1, EHD4, EIF4ENIF1, ELOVL6, EMILIN2, ENOX1, ENTREP2, EPAS1, EPS8, ETV1, ETV5, EXOC5, EXTL3, EZH1, F13A1, FAM171B, FAM180B, FARS2, FBXO32, FGD1, FGF10, FKBP11, FLT3LG, FMNL3, FOLR2, FOSB, FREM1, GAB2, GABPB1, GABRG3, GALNT10, GALNT16, GEMIN2, GFM2, GFPT2, GIGYF1, GLI2, GLI3, GLIS1, GNL2, GNPTAB, GPATCH1, GPR180, GRB10, GRIA2, GRK3, GSTCD, GTF2I, GUCY1B1, HDAC9, HMCN1, HSF1, IGFBP3, IGFBP4, IGFBP6, IKZF5, IPMK, ISM1, KAT14, KATNBL1, KAZALD1, KCNAB1, KCND2, KCNK2, KDELR3, KERA, KIAA0040, KIAA0319L, KIAA0408, KIAA1217, KIF26B, KIF3A, KLC1, KLHL29, KLHL5, KLHL7, LAMC3, LAS1L, LATS1, LBR, LDAH, LDLRAD3, LENG8, LNX1, LRRK2, LRRTM4, MAMDC2, MAML1, MAML3, MAP3K13, MARK1, MATN4, MCM6, MCUR1, MED6, MEF2C, METAP1, METTL15, MFAP5, MGP, MIER3, MINDY3, MIOS, MLXIP, MORC3, MORN2, MOXD1, MPHOSPH9, MRPS27, MRPS7, MSRB3, MT-ND6, MTERF3, MTIF2, MTSS1, MTSS2, MVB12B, MYH9, MYLK, MYO1B, NAP1L4, NAV2, NAV3, NCKAP5, NDUFB11, NECTIN3, NEK6, NFATC2, NFATC4, NFX1, NME7, NMT1, NOL10, NOLC1, NOX4, NPAS2, NPHP3, NR2C1, NRG4, NRIP1, NRP2, NT5C3A, NTN1, NUDT22, NUP133, NUP155, NUP205, NUPR1, NXPE3, OBI1, OGN, OLFML2A, OMD, OSBPL10, OTUD1, PAPPA, PAQR8, PARP12, PARP14, PAWR, PCOLCE, PDE1C, PDE4B, PDE5A, PDGFRL, PDLIM1, PDSS2, PDZRN3, PER2, PFKFB4, PHACTR1, PHACTR3, PHGDH, PHLDA1, PIGB, PITPNM3, PLCB4, PLCL2, PLEKHA2, PLOD2, POFUT3, POLR3D, PPA2, PPFIBP2, PPP1R9A, PPP3CC, PPP4R3A, PRDX4, PREX1, PRICKLE1, PRKCA, PRKN, PTAR1, PTCH1, PTGS1, PTK7, PTPDC1, PTPRJ, PXYLP1, RAB31, RAP1GDS1, RARS2, RASD1, RASL11B, RBBP5, RBM15, RBM41, RBM45, RCBTB1, RECK, RETREG3, RFX2, RGCC, RGMA, RGMB, RGS5, RIT1, RNF114, RNF115, RNF8, RNPC3, ROBO2, ROR2, RRP15, RTTN, RUFY3, RUNX2, S100A2, SATB2, SCARB1, SDC2, SEMA3A, SEMA6D, SERAC1, SERPINF1, SERTAD4, SFMBT1, SFSWAP, SGCB, SGK1, SH3BP4, SH3GL2, SHPRH, SHROOM2, SLC19A2, SLC25A12, SLC25A13, SLC27A3, SLC35A5, SLC35B3, SLC35D1, SLC36A1, SLC38A9, SLC9B2, SMOC2, SNX10, SORBS2, SPATA6, ST3GAL6, STIM2, STIMATE, STK39, STX6, STXBP1, SUGP2, SULF2, SUPT3H, SYNJ2BP, TAF1A, TAF4B, TBC1D1, TBC1D31, TBCK, TBX18, TDRD12, TDRD7, TENT5C, TEX10, TGFBRAP1, THSD4, TMED3, TMEM132C, TMEM161B, TMTC1, TMTC2, TNC, TNFAIP6, TNFRSF19, TNFRSF21, TPD52, TPK1, TPM1, TPM2, TPP2, TRAF3IP2, TRAK2, TRERF1, TRIB2, TSEN2, TSPAN18, TTC14, TTC39B, TTLL5, TTLL7, UBE2D1, UEVLD, UHRF2, ULK2, UNC45A, USP46, UTP20, VKORC1, VRK1, VRK2, WARS2, WASF3, WDSUB1, XPO7, YEATS2, ZBTB34, ZC3H7B, ZC3HAV1, ZDHHC14, ZDHHC7, ZFYVE26, ZNF12, ZNF24, ZNF25, ZNF260, ZNF322, ZNF362, ZNF507, ZNF558, ZNF624, ZNF684, ZRANB2

Column: 12951_2026_4709_MOESM2_ESM.xlsx-Table_S3-Unnamed_37
Genes (235): ABCC11, ABHD12, ABHD16A, ABHD2, ACACA, ACACB, ADAM15, ADAMTS1, ADGB, AEBP1, AFMID, AKIRIN1, ALDH3A2, ANTXR1, ANTXR2, APOE, ARHGAP15, ARRDC1, ARRDC3, ASB7, ASCC2, ASNS, ATF7, ATP8A1, ATP9B, ATXN1, BAD, BCAT2, BRAF, BRK1, BTBD2, CBR4, CCDC80, CCN2, CCNI, CCT7, CD109, CDK14, CDK7, CDKN1B, CFAP410, CHD4, CHFR, CHMP2A, CLEC3B, CNOT2, COMMD1, COPZ2, CORO2B, CREB3L1, CRY2, CTCF, CUL4A, DALRD3, DCN, DDIT4, DDX51, DENND10, DENND2B, DNM1L, DOCK11, DPAGT1, DUSP16, DVL1, DYNC1LI1, DYNLT1, EIF4G3, ELK4, ELN, ELP6, EPB41L4B, EPM2AIP1, EPRS1, EPSTI1, EVA1C, F3, FA2H, FAM174B, FBXL4, FCSK, FEZ2, GABARAP, GALNT7, GFM2, GFOD2, GGPS1, GNB1, GNS, GPAT4, GRHL2, GSAP, GSTZ1, H2AC6, HABP4, HCFC1, HINT3, HOMER1, HSD17B6, HSPA6, HTRA1, ID4, IFFO2, IL33, IRAK1, IRF2BP2, IRF9, ITGBL1, JUN, KATNBL1, KCP, KIF1C, KPNA6, LAMA3, LAMA5, LANCL2, LRRC59, LSM14A, LTC4S, MAGI2, MALT1, MAML2, MAP3K8, MARF1, MBOAT7, MDH1, MESD, METTL14, MGP, MIGA2, MIX23, MKKS, MMP2, MRPL18, MRPL2, MRPL57, MSH6, NCBP2AS2, NCBP3, NCK2, NDUFA1, NDUFAF2, NFRKB, NFU1, NPC2, NRF1, NRG4, NTRK2, NUCLEOLIN, NUDCD1, NUPR1, OGDH, PDE1C, PI16, PLBD1, PLEKHF2, PM20D2, PMEPA1, PNPLA3, POSTN, POU6F2, PPIL4, PRICKLE2, PRKRIP1, PROS1, PRRG1, PSEN2, PSMD14, RAB29, RAB30, RAB9A, RBM28, RBM45, RCAN1, RGCC, RGL1, RGS19, RHBDD3, RIC1, RINT1, RLIG1, RNASE4, RNF167, RNF19A, RNF39, RPS6KA6, RUNDC1, S100A2, SACK1D, SAMD12, SAMHD1, SAXO2, SCO2, SEC16A, SEC61A2, SECISBP2, SEL1L, SENP3, SGMS1, SIN3A, SLC10A7, SLC39A11, SLIT3, SNAP23, SND1, SNRPB, SOCS5, SPARC, SQSTM1, STARD3NL, TANC2, TANGO6, THBS2, THRSP, TLE3, TMA7, TMEM160, TMEM41B, TOP3B, TRAF2, TRMU, U2AF2, USP3, VPS13D, VPS25, WASHC3, WDR19, WDR45, WWOX, ZBTB11, ZBTB18, ZDHHC5, ZFP2, ZFYVE26, ZKSCAN1, ZNF740

Column: 12951_2026_4709_MOESM2_ESM.xlsx-Table_S3-Unnamed_46
Genes (213): ABR, ADAM12, ADGRE5, AGAP1, AGAP3, AGGF1, AHCYL2, AKAP8, ANAPC16, ANKRD44, ARHGAP45, ARHGEF3, ARHGEF6, ARL13B, ARL5B, ARL8B, ATXN7L3B, B3GLCT, BAG3, BCAP31, C1QBP, C2CD5, CASD1, CASS4, CBX5, CCDC25, CCPG1, CD53, CDKN2C, CHD7, CHRM2, CSPP1, CSRNP1, DALRD3, DCAF6, DDX24, DDX6, DENND4C, DHX15, DIS3L2, DNAJA1, DTD1, DUSP1, DYNC1H1, EDNRA, ELAVL1, ERF, ESD, EXOC6, FABP5, FAM193B, FAM222B, FAR2, FDX1, FKBP4, FOSB, FUT8, GAB1, GALNT1, GAPVD1, GATAD2B, GIT2, GOSR1, GPCPD1, GPR107, GPR183, HECTD1, HRAS, HSD17B7, HSPA6, HSPB1, IAH1, IER3, ILK, INPP4A, INPP4B, ITGB5, ITPRID2, JADE3, JMJD6, JPT1, KAT7, KDM7A, KLF6, KMT2A, LMNA, LRRCC1, LSM2, M6PR, MAT2A, MCTP1, MCTP2, MEIS2, MFHAS1, MGA, MIS18BP1, MMP16, MPHOSPH8, MRPL3, MRPS6, MSRB3, MTREX, NFATC1, NFU1, NOL11, NR4A1, NRP1, NSD1, NSUN3, NUAK1, OSBPL11, OSM, PACS1, PCNP, PDE8B, PECAM1, PGLS, PGPEP1, PHC3, PHF3, PITHD1, PLAUR, PLK3, PM20D2, POLDIP3, POMP, PPM1H, PPP1R15B, PPP2CB, PRKN, PRPF18, PRXL2A, PSMA5, PSPC1, PTPN7, RAB10, RAB28, RAB32, RAB4B, RAB9A, RALGAPA2, RANBP1, RBM26, RBPMS, RCBTB1, REEP5, RER1, RGCC, RGS1, RHOH, RNF115, RNF138, RNF166, RNF38, RNF7, RSBN1, RTF2, S100A2, SAMSN1, SAT1, SBNO1, SCYL2, SELENOF, SEPTIN9, SERTAD3, SETD5, SMAD4, SMC6, SMG6, SNX6, SOS1, SP3, SQSTM1, STAM2, STK26, SUZ12, SYNCRIP, TAF3, TAMALIN, TAPT1, TDRD3, TMEM65, TNRC18, TNRC6A, TNRC6B, TOB2, TP53BP1, TRAP1, TRIM24, TSPAN5, TUBA1A, TUBB4B, TXLNG, UACA, UBAC1, UBC, UBP1, UBQLN1, UIMC1, URI1, VPS35, VPS41, VPS8, VRK2, VTI1A, VWA5A, WASHC4, WDR74, YLPM1, YPEL3, YTHDC1, ZC3H12A, ZNF395

Column: 12951_2026_4709_MOESM2_ESM.xlsx-Table_S3-Unnamed_55
Genes (264): ABCA6, ACBD3, ACTA2, ADGRE5, ADIRF, ADM, AGAP3, AHRR, AKAP17A, ALOX5, AMMECR1L, ARHGAP22, ARID5A, ARIH1, ARPC5, ARRB1, ATF3, ATG7, ATOX1, B4GALT1, BAG3, BCL6, BRPF3, BTG2, C18orf32, CACYBP, CAMK1D, CAPN2, CCL3L1, CCL4, CCNC, CCND3, CCR7, CD47, CD52, CD9, CHCHD3, CHST11, CHST12, CLK1, CNST, COX7C, CRADD, CRYBG1, CSF1, CTPS2, CXCL10, CXXC5, DAB2, DCDC2, DDX60, DERA, DOCK9, DUSP1, DUSP2, ECE1, EFCAB11, EFHD2, EGR2, EHD1, ENOX1, ENPP4, EPB41, ERBB4, ERICH1, ERP29, ETHE1, ETV3, EVL, FBXL5, FBXO34, FCER1A, FGD3, FGFR1, FMNL3, FUBP1, FUT8, FYN, GADD45B, GHR, GMEB1, GNB1, GOLGA7, GOLM1, GPATCH2L, GPR183, GPX4, GRAMD2B, GRK3, GRK5, HELB, HES1, HMG20B, HPGD, HSPH1, ID2, IER2, IFIT1, IFIT2, ILRUN, INPP5B, INSR, INVS, ISG15, ITGA4, ITGAL, ITSN2, KCMF1, KIF16B, KIT, KLHL13, LARS1, LCP2, LPCAT2, MARCHF5, MARK3, MEF2A, MGAT4B, MGLL, MIPOL1, MORC3, MRC1, MRPS6, MRPS9, MS4A2, MTA3, MYO1C, MYO9B, NBEAL1, NCEH1, NDRG2, NEDD9, NFAT5, NFE2L3, NFKBIA, NFKBIZ, NIPBL, NOTCH3, NR2F2, NR4A1, NRP1, NSRP1, NUDT13, OSGEPL1, P2RY12, P2RY14, PAK2, PARP8, PBXIP1, PDCD1LG2, PDE7B, PDXK, PEAK1, PERP, PHF14, PHKG2, PIGK, PIK3C3, PIK3R1, PLA2G4A, PLD1, PLVAP, POLR1D, POLR3B, POMP, PPP2R5A, PPP4R3B, PRPF18, PRR5L, PRR7, PSMB3, PSME3, PTPN23, PXK, RAF1, RAI14, RAMP2, RANBP17, RAPGEF2, RBM47, RBPJ, RFTN1, RGL1, RGS18, RNF6, RPL35A, RPS6KB1, RRP15, RSAD2, RTF1, RUNX1, RUNX2, RYBP, S100A2, SAR1A, SCAF8, SCARB1, SCCPDH, SEH1L, SH2D3C, SHISA5, SLC10A7, SLC25A36, SLC35D2, SLC36A4, SLC41A1, SMS, SNRK, SNX10, SPRY1, SRBD1, SRP54, SSR4, ST3GAL4, SUCLA2, SYNE2, TAMALIN, TBC1D2B, TBXAS1, TCF7L2, TEC, TESC, THAP3, THOC6, THRAP3, THRB, TIMP1, TIPARP, TIPIN, TJP1, TMEM245, TMEM268, TMTC1, TMTC3, TNF, TNFRSF1B, TNFSF9, TNIK, TNRC6A, TRAFD1, TTC3, TUBGCP2, UBA7, UBAC2, UBE2J2, UBQLN1, USP12, USP34, USP4, USPL1, VPS13C, VPS37B, VSIG4, VWF, WAC, YPEL2, ZC3HAV1, ZFP36, ZNF207, ZNF292, ZNF710, ZNF800, ZPR1, ZSWIM2

Column: 12951_2026_4709_MOESM2_ESM.xlsx-Table_S3-Unnamed_64
Genes (160): ACLY, ACTB, ADAP1, ADGRG1, AKAP10, ANKIB1, ANP32E, API5, APLF, ARHGAP30, ARHGDIB, ARID3B, ARID5A, ARMC1, ARPC5L, ARRDC3, ARSD, ATF6, ATG13, ATG2B, B4GALT5, BCAR3, BDH1, BICRAL, BRD10, BRMS1L, BSDC1, BUB3, BUD31, CCDC47, CCL5, CCPG1, CD164, CD9, CDC42SE1, CDIN1, CDK8, CNOT1, CRADD, CRTAM, CSNK1D, CSPP1, CYB5R3, CYLD, DCAF1, EAF1, EDEM1, ENAH, FAM13B, FAM168A, FUT8, GALNT3, GBP1, GOLGB1, GRK3, HADHB, HBS1L, HERPUD2, HIBADH, HIP1, HYCC2, IL2RA, IPMK, IREB2, ITPRID2, IWS1, KDM1A, KIF3A, KMT2B, LAMP1, LAMTOR3, LARGE1, LNPK, LRP10, LSM12, LYST, MAGI1, MAP3K7, MAPDA, MEGF9, MFSD6, MGST3, MMADHC, MNT, MON2, MRPL22, MVB12B, NDUFB2, NDUFB8, NPEPPS, NRIP1, PDHX, PDLIM5, PDSS2, PLEC, POLG2, PSMA4, PSMC4, RANBP2, RAP2A, RARS2, RASSF8, RGS10, RNF125, RNF146, RNF167, RNF181, S100A2, SCAI, SDHD, SELENOF, SFMBT1, SIRT7, SLC11A2, SLC12A2, SLC25A3, SLC4A7, SLF2, SNRNP48, SNRPE, SPCS3, SPIRE1, SRSF5, SSB, STAU2, STK17B, SUPT4H1, SUZ12, SYNJ1, SYPL1, TBC1D24, TBCD, TBX21, TCERG1, TFDP2, TMEM192, TMX3, TNIK, TOPBP1, TRAF6, TRIO, TRIP4, TRMT1L, TTC39B, TUBB4B, TXNDC11, TXNDC16, UBE2A, UBE2D1, UBE2M, UBTD2, USP34, USP46, USP53, VASP, WIPI1, ZFR, ZHX2, ZMYM1, ZNF451

Column: 12951_2026_4709_MOESM2_ESM.xlsx-Table_S3-Unnamed_73
Genes (137): ABHD2, ADAM10, ADI1, ADIRF, ALDH3A2, AMOTL2, ANO10, ARCN1, ARHGAP24, ARHGAP39, ARHGEF28, ARK2N, ARPIN, ASMTL, ATP1A2, ATXN10, BAD, BBS7, BHLHE41, BRCC3, BTG3, CASK, CCDC6, CDK18, CEP135, CEP89, CIAO2A, CLK1, COMMD3, COX7A2L, CSTF3, CTSF, CWC22, CYP51A1, DAG1, DBNDD2, DHCR24, DIP2A, DIPK2A, DNAJB1, DOCK10, EMC10, EPB41L2, FBXL5, FBXO22, FBXW4, FCF1, FMR1, FST, FUBP1, GDI1, GFRA3, GLUD1, GM2A, GNAL, GNPTAB, GRK2, GRN, HACD2, HCN1, HDAC7, HNRNPK, HSF1, IFI6, IFT81, INPP5A, ITGA3, JADE2, KLF6, LAMP1, LRP12, MBD2, MLLT10, MRPL49, MRPS18A, MYO6, NBR1, NDUFB9, NINJ1, NXN, ODR4, PARP8, PCDH1, PFDN2, PIK3C2B, PKD1, PLEKHA4, PPP3CB, PPP3R1, PRKACA, PRKN, PRKRIP1, PSMD14, RAB34, RDH10, RDX, RFX2, RNF19A, RPL26, RPS26, SAP130, SECISBP2L, SERAC1, SERPINE2, SFRP1, SGK3, SH3RF1, SLC25A26, SNRPD1, SNX30, SOCS6, SREBF1, SRRM1, SSC5D, STPG4, STX12, SUN2, SYNJ2BP, THAP3, TLN2, TMEM168, TMEM218, TMEM245, TOX, TRAPPC10, TRIM2, TRIM25, TSSC4, TTC7A, UBE2E1, UBXN8, UGT8, VPS13A, WAC, WDR25, ZNF672, ZZEF1

Column: 12951_2026_4709_MOESM2_ESM.xlsx-Table_S6-GeneName
Genes (75): CCL17, CCL19, CCL2, CCL26, CCL28, CCL4, CCL5, CCL8, CSF1, CSF1R, CSF2RB, CSF3, CXCL10, CXCL11, CXCL12, CXCL14, CXCL2, CXCL9, CXCR4, CXCR5, CXCR6, FGF1, FGF2, FGFR1, FGFR2, IFNAR1, IFNE, IFNGR2, IFNK, IFNLR1, IL10, IL10RA, IL17B, IL17F, IL17RA, IL17RB, IL17RD, IL18, IL18R1, IL18RAP, IL19, IL1A, IL1R1, IL1R2, IL20, IL20RA, IL20RB, IL31RA, IL33R, IL4, IL4R, IL6, IL6R, IL6ST, IL7, IL7R, PDGFA, PDGFB, PDGFRA, PDGFRB, PDGFRL, TGFA, TGFB1, TGFB2, TGFB3, TGFBR2, TGFBR3, TLR2, TLR3, TLR4, TLR6, TLR7, VEGFA, VEGFC, VEGFD
